Paper: PMC11983306
Gene lists read by software from the paper's tables and supplementary files (Rummagene). Names were converted to human gene symbols, whatever the organism studied; row order is not kept.

Column: ijmsv22p1979.nxml-Table_1-RNA-Binding_Protein
Genes (7): SRSF2 ZFC3H1 SFPQ QKI PTBP1 HNRNPA2B1 HNRNPD
